Paper: PMC10686974 (part 1 of 2)
Gene lists read by software from the paper's tables and supplementary files (Rummagene). Names were converted to human gene symbols, whatever the organism studied; row order is not kept.

Column: 41598_2023_Article_47030.nxml--Gene
Caption: would predict that the protein would be reduced with the interventions. Out of the 2**3**  Exploration of proteins modified by weight loss interventions and in a Mendelian randomisation framework as therapeutic targetsIGFBP1ADH4Nogo ReceptorIL-1RaIGFBP2PGCB
Genes (6): ADH4 BCAN IGFBP1 IGFBP2 IL1RN RTN4R

Column: 41598_2023_47030_MOESM1_ESM.xlsx-ST3-Unnamed_2
Caption: Supplementary Information
Genes (1453): AARSD1 ABHD14B ABL1 ACAA1 ACAN ACE2 ACOX1 ACP5 ACP6 ACTA2 ACTN4 ACVRL1 ACY1 ADA ADA2 ADAM15 ADAM22 ADAM23 ADAM8 ADAMTS13 ADAMTS15 ADAMTS16 ADAMTS8 ADCYAP1R1 ADGRB3 ADGRE2 ADGRE5 ADGRG1 ADGRG2 ADH4 ADM AFP AGER AGR2 AGR3 AGRN AGRP AGXT AHCY AHSP AIF1 AIFM1 AK1 AKR1B1 AKR1C4 AKT1S1 AKT3 ALCAM ALDH1A1 ALDH3A1 ALPP AMBN AMBP AMFR AMIGO2 AMN AMY2A AMY2B ANG ANGPT1 ANGPT2 ANGPTL1 ANGPTL2 ANGPTL3 ANGPTL4 ANGPTL7 ANKRD54 ANPEP ANXA10 ANXA11 ANXA3 ANXA4 ANXA5 AOC1 AOC3 APBB1IP APEX1 APLP1 APOH APOM APP APRT AREG ARG1 ARHGAP1 ARHGAP25 ARHGEF12 ARID4B ARNT ARSA ARSB ART3 ARTN ASAH2 ASGR1 ATF2 ATG4A ATOX1 ATP5IF1 ATP5PO ATP6AP2 ATP6V1D ATP6V1F ATXN10 AXIN1 AXL AZU1 B4GALT1 B4GAT1 BACH1 BAG3 BAG6 BAIAP2 BAMBI BANK1 BAX BCAM BCAN BCL2L11 BCR BGN BID BIN2 BIRC2 BLMH BLVRB BMP4 BMP6 BOC BPIFB1 BRK1 BSG BST1 BST2 BTC BTN2A1 BTN3A2 C19orf12 C1QA C1QTNF1 C2 C2CD2L C4BPB CA1 CA11 CA12 CA13 CA14 CA2 CA3 CA4 CA5A CA6 CA9 CALB1 CALB2 CALCA CALCOCO1 CAMKK1 CANT1 CAPG CARHSP1 CASP1 CASP10 CASP2 CASP3 CASP8 CBLIF CBLN4 CC2D1A CCDC80 CCL11 CCL13 CCL14 CCL15 CCL16 CCL17 CCL18 CCL19 CCL2 CCL20 CCL21 CCL22 CCL23 CCL24 CCL25 CCL26 CCL27 CCL28 CCL3 CCL4 CCL5 CCL7 CCL8 CCN1 CCN2 CCN3 CCN4 CCN5 CCS CCT5 CD109 CD14 CD160 CD163 CD164 CD177 CD1C CD200 CD200R1 CD207 CD209 CD22 CD244 CD27 CD274 CD276 CD28 CD2AP CD300C CD300E CD300LF CD300LG CD302 CD33 CD34 CD38 CD4 CD40 CD40LG CD46 CD48 CD5 CD55 CD58 CD59 CD6 CD63 CD69 CD70 CD74 CD79B CD83 CD84 CD8A CD93 CD99 CD99L2 CDC27 CDC37 CDCP1 CDH1 CDH15 CDH17 CDH2 CDH3 CDH5 CDH6 CDHR1 CDHR2 CDHR5 CDKN1A CDKN2D CDNF CDON CDSN CEACAM1 CEACAM21 CEACAM3 CEACAM5 CEACAM8 CEBPB CELA3A CEP164 CEP20 CEP43 CEP85 CERT1 CES1 CES2 CES3 CETN2 CFC1 CGA CGREF1 CHAC2 CHEK2 CHGB CHI3L1 CHIT1 CHL1 CHMP1A CHRDL1 CHRDL2 CIAPIN1 CKAP4 CLC CLEC10A CLEC11A CLEC14A CLEC1A CLEC1B CLEC4A CLEC4C CLEC4D CLEC4G CLEC5A CLEC6A CLEC7A CLIP2 CLMP CLPP CLPS CLSPN CLSTN1 CLSTN2 CLTA CLUL1 CNDP1 CNPY2 CNPY4 CNST CNTN1 CNTN2 CNTN3 CNTN4 CNTN5 CNTNAP2 COL18A1 COL1A1 COL4A1 COL6A3 COL9A1 COLEC12 COMP COMT COPE CORO1A COX5B CPA1 CPA2 CPB1 CPE CPM CPPED1 CPVL CPXM1 CR2 CRACR2A CRADD CREG1 CRELD2 CRH CRHBP CRHR1 CRIM1 CRIP2 CRIPTO CRISP2 CRKL CRLF1 CRNN CRTAC1 CRTAM CRX CSF1 CSF2RA CSF3 CST3 CST5 CST6 CST7 CSTB CTF1 CTRB1 CTRC CTSB CTSC CTSD CTSF CTSH CTSL CTSO CTSS CTSV CTSZ CX3CL1 CXADR CXCL1 CXCL10 CXCL11 CXCL12 CXCL13 CXCL14 CXCL16 CXCL17 CXCL3 CXCL5 CXCL6 CXCL8 CXCL9 DAB2 DAG1 DAPP1 DARS1 DBI DBNL DCBLD2 DCN DCTN1 DCTN2 DCTN6 DCTPP1 DCXR DDAH1 DDC DDR1 DECR1 DFFA DGKZ DIABLO DKK1 DKK3 DKK4 DKKL1 DLK1 DLL1 DNAJA2 DNAJB1 DNAJB8 DNER DNMBP DNPH1 DOK2 DPEP1 DPEP2 DPP10 DPP4 DPP6 DPP7 DPT DPY30 DRAXIN DRG2 DSC2 DSG2 DSG3 DSG4 DTX3 DUOX2 DUSP3 EBAG9 ECE1 EDA2R EDAR EDIL3 EFEMP1 EFNA1 EFNA4 EGF EGFL7 EGFR EGLN1 EIF4B EIF4EBP1 EIF4G1 EIF5A ELOA ENAH ENG ENO1 ENO2 ENPP2 ENPP5 ENPP7 ENTPD2 ENTPD5 ENTPD6 EPCAM EPHA1 EPHA10 EPHA2 EPHB4 EPHB6 EPHX2 EPO EPS8L2 ERBB2 ERBB3 ERBB4 ERBIN EREG ERP44 ESAM ESM1 EZR F11R F2R F3 F7 F9 FABP1 FABP2 FABP4 FABP5 FABP6 FABP9 FADD FAM3B FAM3C FAP FAS FASLG FBP1 FCAR FCER2 FCGR2A FCGR2B FCGR3B FCN2 FCRL1 FCRL2 FCRL3 FCRL5 FCRL6 FCRLB FEN1 FES FETUB FGF19 FGF2 FGF21 FGF23 FGF5 FGFBP1 FGFR2 FGR FHIT FIS1 FKBP1B FKBP4 FKBP5 FKBP7 FLI1 FLRT2 FLT1 FLT3 FLT3LG FLT4 FMNL1 FMR1 FOLR2 FOLR3 FOSB FOXO1 FOXO3 FRZB FST FSTL3 FUCA1 FURIN FUS FUT8 FXN FXYD5 FYB1 GAL GALNT10 GALNT2 GALNT3 GALNT7 GAS6 GBP2 GBP4 GCG GCNT1 GDF15 GDF2 GDNF GFAP GFER GFOD2 GFRA1 GFRA2 GFRA3 GGA1 GGH GGT1 GGT5 GH1 GH2 GHRHR GHRL GKN1 GLB1 GLO1 GLOD4 GLRX GLT8D2 GMPR GNE GNLY GOLM2 GOPC GP1BA GP2 GP6 GPA33 GPC1 GPC5 GPKOW GPNMB GPR37 GRAP2 GRK5 GRN GRPEL1 GSAP GSTA1 GSTA3 GSTP1 GUCA2A GUSB GYS1 GZMA GZMB GZMH HAGH HAO1 HARS1 HAVCR1 HAVCR2 HBEGF HBQ1 HCLS1 HDGF HEBP1 HEXIM1 HGF HGS HK2 HLA-DRA HLA-E HMBS HMOX1 HMOX2 HNMT HNRNPK HPCAL1 HPGDS HS3ST3B1 HS6ST1 HSD11B1 HSP90B1 HSPA1A HSPB1 HSPB6 HSPG2 HTRA2 HYAL1 HYOU1 ICA1 ICAM1 ICAM2 ICAM3 ICAM4 ICAM5 ICOSLG IDI2 IDS IDUA IFNG IFNGR1 IFNGR2 IFNL1 IFNLR1 IGF1R IGF2R IGFBP1 IGFBP2 IGFBP3 IGFBP4 IGFBP6 IGFBP7 IGFBPL1 IGSF3 IGSF8 IKBKG IKZF2 IL10 IL10RA IL10RB IL11 IL12B IL12RB1 IL13 IL13RA1 IL15 IL15RA IL16 IL17A IL17C IL17D IL17F IL17RA IL17RB IL18 IL18BP IL18R1 IL18RAP IL19 IL1A IL1B IL1R1 IL1R2 IL1RAP IL1RN IL2 IL20 IL20RA IL22RA1 IL24 IL2RA IL2RB IL32 IL33 IL33R IL34 IL36R IL3RA IL4 IL4R IL5 IL5RA IL6 IL6R IL6ST IL7 IL7R ILKAP IMPA1 ING1 INHBC INPP1 INPPL1 IPCEF1 IQGAP2 IRAG2 IRAK1 IRAK4 ISLR2 ISM1 ITGA11 ITGA5 ITGA6 ITGAM ITGAV ITGB1 ITGB1BP1 ITGB1BP2 ITGB2 ITGB5 ITGB6 ITGB7 ITIH3 ITM2A IVD JAM2 JCHAIN JUN KAZALD1 KCNIP4 KDR KEL KIFBP KIR2DL3 KIR3DL1 KIRREL2 KIT KITLG KLB KLK1 KLK10 KLK11 KLK12 KLK13 KLK14 KLK4 KLK6 KLK8 KLRB1 KLRD1 KRT14 KRT18 KRT19 KRT5 KYAT1 KYNU L1CAM LACTB2 LAG3 LAIR1 LAIR2 LAMA4 LAMP2 LAMP3 LAP3 LAT LAT2 LAYN LBP LBR LCN2 LDLR LEFTY2 LEP LEPR LGALS1 LGALS3 LGALS4 LGALS8 LGALS9 LGMN LHB LHPP LIF LIFR LILRA2 LILRA5 LILRB1 LILRB2 LILRB4 LILRB5 LPCAT2 LPL LPO LRIG1 LRP1 LRP11 LRPAP1 LRRC25 LRRN1 LSM1 LSP1 LTA LTA4H LTBP2 LTBP3 LTBR LTO1 LXN LY6D LY75 LY9 LY96 LYAR LYN LYPD1 LYPD3 LYPD8 MAD1L1 MAEA MAGED1 MANF MANSC1 MAP2K6 MAP3K5 MAP4K5 MAPK9 MAPT MARCO MASP1 MATN2 MATN3 MAVS MAX MB MCAM MCFD2 MDGA1 MDK MED18 MEGF10 MEGF9 MEP1B MEPE MERTK MESD MET METAP1 METAP1D METAP2 MFAP3 MFAP5 MFGE8 MGLL MGMT MIA MIF MILR1 MITD1 MLN MME MMP1 MMP10 MMP12 MMP13 MMP3 MMP7 MMP8 MMP9 MNDA MOG MPHOSPH8 MPI MPIG6B MPO MRPL46 MSLN MSMB MSR1 MSRA MSTN MTPN MUC13 MUC16 MVK MYO9B MYOC MZB1 MZT1 NAAA NADK NAMPT NBL1 NBN NCAM1 NCAM2 NCAN NCF2 NCK2 NCLN NCR1 NCS1 NDRG1 NDUFS6 NECTIN2 NECTIN4 NEFL NELL1 NELL2 NFASC NFATC1 NFATC3 NFKBIE NGF NID1 NID2 NINJ1 NME3 NMNAT1 NOMO1 NOS1 NOS3 NOTCH1 NOTCH3 NPDC1 NPM1 NPPB NPPC NPTN NPTX1 NPTXR NPY NRCAM NRP1 NRP2 NRTN NSFL1C NT5C3A NT5E NTF3 NTF4 NTRK2 NTRK3 NUB1 NUCB2 NUDC NUDT2 NUDT5 NXPH1 OBP2B ODAM OGFR OGN OLR1 OMD OMG OPTC OSCAR OSM OSMR OXT P4HB PADI2 PADI4 PAEP PAG1 PAK4 PAM PAMR1 PAPPA PARK7 PARP1 PBLD PCDH1 PCDH17 PCOLCE PCSK9 PDCD1 PDCD1LG2 PDCD5 PDCD6 PDGFA PDGFB PDGFC PDGFRA PDGFRB PDLIM7 PDP1 PEAR1 PEBP1 PECAM1 PFDN2 PFKFB2 PGF PGLYRP1 PHOSPHO1 PI3 PIGR PIK3AP1 PIK3IP1 PILRA PILRB PKLR PLA2G10 PLA2G15 PLA2G1B PLA2G2A PLA2G4A PLA2G7 PLAT PLAU PLAUR PLIN1 PLIN3 PLPBP PLTP PLXDC1 PLXNA4 PLXNB2 PLXNB3 PM20D1 PMVK PNLIPRP2 PNPT1 PODXL PODXL2 POLR2F PON2 PON3 PPCDC PPIB PPM1A PPME1 PPP1R12A PPP1R2 PPP1R9B PPP3R1 PPY PQBP1 PRCP PRDX1 PRDX3 PRDX5 PRDX6 PREB PRELP PRKAB1 PRKAR1A PRKCQ PRKRA PRL PROC PROK1 PRSS2 PRSS27 PRSS8 PRTFDC1 PRTG PRTN3 PSG1 PSIP1 PSMA1 PSMD9 PSME1 PSME2 PSMG3 PSPN PSRC1 PTEN PTGDS PTH1R PTK7 PTN PTPN1 PTPN6 PTPRF PTPRM PTPRN2 PTPRS PTS PTX3 PVALB PVR PXN QDPR QPCT RAB37 RAB6A RAB6B RABEPK RABGAP1L RAD23B RANGAP1 RARRES1 RARRES2 RASA1 RASSF2 RBKS RBP2 RBP5 RCOR1 REG1A REG1B REG3A REG4 RELT REN RET RETN RGMA RGMB RGS8 RHOC RIGI RILP RNASE3 RNASET2 RNF41 ROBO1 ROBO2 ROR1 RP2 RRM2 RRM2B RSPO1 RSPO3 RTBDN RTN4R RUVBL1 RWDD1 S100A11 S100A12 S100A16 S100A4 S100P SAMD9L SCAMP3 SCARA5 SCARB1 SCARB2 SCARF1 SCARF2 SCG2 SCG3 SCGB1A1 SCGB3A2 SCGN SCLY SCP2 SCRN1 SDC1 SDC4 SELE SELP SELPLG SEMA3F SEMA4C SEMA4D SEMA7A SEPTIN9 SERPINA11 SERPINA12 SERPINA9 SERPINB1 SERPINB5 SERPINB6 SERPINB8 SERPINB9 SERPINE1 SESTD1 SETMAR SEZ6L SEZ6L2 SF3B4 SFRP1 SFTPA1 SFTPA2 SFTPD SH2B3 SH2D1A SHMT1 SIAE SIGLEC1 SIGLEC10 SIGLEC15 SIGLEC5 SIGLEC6 SIGLEC7 SIGLEC9 SIRPA SIRPB1 SIRT2 SIRT5 SIT1 SKAP1 SKAP2 SLAMF1 SLAMF6 SLAMF7 SLAMF8 SLC16A1 SLC27A4 SLC39A14 SLC39A5 SLIT2 SLITRK2 SLITRK6 SMAD1 SMAD5 SMARCA2 SMOC1 SMOC2 SMPD1 SMPDL3A SNAP23 SNAP29 SNCG SNX9 SOD1 SOD2 SORCS2 SORD SORT1 SOST SPARC SPARCL1 SPINK1 SPINK4 SPINK5 SPINK6 SPINT1 SPINT2 SPOCK1 SPON1 SPON2 SPP1 SPRY2 SRC SRP14 SRPK2 SSB SSC4D SSC5D ST3GAL1 ST6GAL1 STAMBP STAT5B STC1 STC2 STIP1 STK11 STK24 STK4 STX16 STX4 STX6 STX8 STXBP3 SUGT1 SULT1A1 SULT2A1 SUMF2 SUSD1 SUSD2 TACC3 TACSTD2 TAFA5 TANK TARBP2 TBC1D17 TBC1D23 TBC1D5 TBCB TBCC TBL1X TCL1A TCL1B TCN2 TDRKH TEK TFF1 TFF2 TFF3 TFPI TFPI2 TFRC TGFA TGFB1 TGFBI TGFBR2 TGFBR3 TGM2 THBD THBS2 THBS4 THOP1 THPO THY1 TIA1 TIE1 TIGAR TIMD4 TIMP1 TIMP3 TIMP4 TINAGL1 TJAP1 TLR3 TMPRSS15 TMPRSS5 TMSB10 TNC TNF TNFAIP8 TNFRSF10A TNFRSF10B TNFRSF10C TNFRSF11A TNFRSF11B TNFRSF12A TNFRSF13B TNFRSF13C TNFRSF14 TNFRSF19 TNFRSF1A TNFRSF1B TNFRSF21 TNFRSF4 TNFRSF6B TNFRSF8 TNFRSF9 TNFSF10 TNFSF11 TNFSF12 TNFSF13 TNFSF13B TNFSF14 TNNI3 TNR TNXB TP53 TP53INP1 TPMT TPP1 TPPP3 TPSAB1 TPT1 TRAF2 TREM2 TREML2 TRIAP1 TRIM21 TRIM5 TSHB TSLP TSPAN1 TST TXLNA TXNDC15 TXNDC5 TXNRD1 TYMP TYRO3 UBAC1 ULBP2 UMOD USO1 USP8 UXS1 VAMP5 VASH1 VASN VAT1 VCAM1 VCAN VEGFA VEGFC VEGFD VIM VMO1 VNN2 VPS37A VPS53 VSIG4 VSIR VSTM1 VSTM2L VTA1 VTCN1 VWA1 VWC2 VWF WARS1 WAS WASF1 WASF3 WFDC12 WFDC2 WFIKKN1 WFIKKN2 WIF1 WNT9A WWP2 XCL1 XG XPNPEP2 XRCC4 YES1 YTHDF3 ZBTB16 ZBTB17

Column: 41598_2023_47030_MOESM1_ESM.xlsx-ST4-Unnamed_3
Caption: Supplementary Information
Genes (968): ABHD14B ABL1 ACAA1 ACAN ACE2 ACP5 ACVRL1 ACY1 ADA2 ADAM15 ADAM22 ADAM23 ADAMTS13 ADAMTS15 ADGRG1 ADGRG2 ADH4 ADM AFP AGR2 AGRN AGRP AHSP AIF1 AIFM1 AK1 AKR1B1 AKT3 ALCAM ALDH1A1 ALDH3A1 ALPP AMBP AMIGO2 AMY2A AMY2B ANG ANGPT1 ANGPT2 ANGPTL1 ANGPTL3 ANGPTL4 ANGPTL7 ANKRD54 ANPEP ANXA10 ANXA11 ANXA3 ANXA4 ANXA5 AOC1 APLP1 APOH APOM APP AREG ARG1 ARHGAP1 ARHGAP25 ARSB ART3 ARTN ASAH2 ASGR1 ATP5PO AZU1 B4GALT1 BACH1 BAG3 BAIAP2 BAMBI BCAM BCAN BID BIRC2 BLMH BLVRB BMP4 BOC BPIFB1 BSG BST1 BST2 BTC BTN2A1 C1QTNF1 C2 C4BPB CA1 CA12 CA13 CA2 CA3 CA4 CA5A CA6 CA9 CALB1 CALB2 CAMKK1 CANT1 CAPG CARHSP1 CASP10 CASP2 CASP3 CBLN4 CCDC80 CCL11 CCL13 CCL14 CCL15 CCL16 CCL17 CCL18 CCL2 CCL20 CCL21 CCL22 CCL23 CCL25 CCL26 CCL27 CCL7 CCL8 CCN1 CCN2 CCN4 CCN5 CD109 CD14 CD163 CD177 CD200 CD207 CD209 CD244 CD300C CD300E CD300LF CD33 CD38 CD4 CD40LG CD46 CD48 CD5 CD55 CD58 CD59 CD63 CD69 CD70 CD74 CD79B CD83 CD93 CD99L2 CDC37 CDCP1 CDH15 CDH17 CDH2 CDH3 CDH5 CDH6 CDHR1 CDHR5 CDKN1A CDKN2D CDNF CDON CDSN CEACAM3 CEACAM8 CEBPB CERT1 CES1 CETN2 CFC1 CGA CGREF1 CHEK2 CHGB CHI3L1 CHIT1 CHL1 CHRDL1 CHRDL2 CKAP4 CKMT1A CLC CLEC10A CLEC11A CLEC4A CLEC4C CLEC4D CLEC4G CLEC6A CLEC7A CLMP CLPP CLPS CLSTN1 CLSTN2 CLTA CNDP1 CNPY4 CNTN1 CNTN2 CNTN4 CNTN5 CNTNAP2 COL18A1 COL1A1 COL6A3 COL9A1 COLEC12 COMP COMT COPE COX5B CPA2 CPB1 CPE CPM CPVL CR2 CRADD CREG1 CRH CRHBP CRIM1 CRIP2 CRIPTO CRISP2 CRKL CRLF1 CRTAC1 CRTAM CSF2RA CST3 CST5 CST6 CST7 CTF1 CTRB1 CTRC CTSB CTSC CTSF CTSO CTSS CTSV CTSZ CX3CL1 CXADR CXCL10 CXCL12 CXCL13 CXCL14 CXCL16 CXCL17 CXCL5 CXCL6 CXCL8 CXCL9 DAG1 DAPP1 DBI DBNL DCN DCTN2 DCTPP1 DCXR DDAH1 DDC DDR1 DEFA1 DEFB4A DKK1 DKK3 DKK4 DKKL1 DLK1 DLL1 DNAJA2 DNAJB1 DNER DNPH1 DOK2 DPEP1 DPEP2 DPP10 DPP4 DPP7 DPT DPY30 DRAXIN DSC2 DSG2 DUSP3 EBAG9 ECE1 EDA2R EDAR EDIL3 EFEMP1 EFNA4 EGF EGFR EGLN1 EIF4B EIF5A ENAH ENG ENO2 ENPP2 ENPP5 ENPP7 ENTPD2 ENTPD5 ENTPD6 EPHA1 EPHA10 EPHA2 EPHB4 EPHB6 EPO ERBB3 ERBB4 ERP44 ESAM ESM1 EZR F3 F7 F9 FABP1 FABP2 FABP6 FADD FAM3B FAP FAS FASLG FBP1 FCAR FCER2 FCGR2A FCGR2B FCGR3B FCN2 FCRL1 FCRL3 FCRL5 FCRL6 FCRLB FEN1 FETUB FGF19 FGF2 FGF23 FGF5 FGFBP1 FGFR2 FHIT FIS1 FKBP1B FKBP4 FKBP7 FLRT2 FLT1 FLT3 FLT3LG FLT4 FMR1 FOLR2 FOLR3 FOXO3 FRZB FST FSTL3 FURIN FUT8 FXN GAL GALNT2 GALNT3 GAS6 GBP2 GCG GCNT1 GDF15 GDF2 GDNF GFAP GFER GFRA1 GFRA2 GFRA3 GGA1 GGH GH1 GH2 GHRL GKN1 GLRX GNLY GOLM2 GP1BA GP6 GPC1 GPC5 GPNMB GRAP2 GRN GRPEL1 GSTA1 GSTP1 GUSB GZMA GZMB GZMH HAGH HAO1 HARS1 HAVCR2 HBQ1 HDGF HEXIM1 HGF HGS HK2 HMOX1 HMOX2 HNRNPK HPCAL1 HPGDS HS3ST3B1 HS6ST1 HSP90B1 HSPA1A HSPB1 HSPB6 HSPG2 HYAL1 ICAM1 ICAM3 ICAM4 ICAM5 ICOSLG IDI2 IDS IDUA IFNG IFNGR1 IFNGR2 IFNL1 IFNLR1 IGF1R IGF2R IGFBP1 IGFBP2 IGFBP3 IGFBP4 IGFBP6 IGFBP7 IGFBPL1 IGSF3 IGSF8 IL10 IL10RA IL10RB IL11 IL12B IL12RB1 IL13 IL13RA1 IL15 IL15RA IL16 IL17A IL17C IL17D IL17F IL17RA IL17RB IL18 IL18BP IL18R1 IL18RAP IL19 IL1A IL1B IL1R2 IL1RAP IL1RN IL20 IL20RA IL22RA1 IL24 IL2RA IL2RB IL32 IL33R IL36R IL3RA IL4 IL5 IL5RA IL6 IL6R IL6ST IL7R IMPA1 ING1 INHBC IRAK4 ISLR2 ISM1 ITGA5 ITGB2 ITGB5 ITGB7 ITIH3 ITM2A IVD JAM2 JCHAIN JUN KAZALD1 KDR KEL KIFBP KIR2DL3 KIR3DL1 KIRREL2 KIT KITLG KLB KLK10 KLK11 KLK13 KLK14 KLK4 KLK8 KLRB1 KRT18 KRT19 KRT5 KYAT1 KYNU L1CAM LAG3 LAIR1 LAIR2 LAMA4 LAP3 LAT2 LAYN LBP LCN2 LDLR LEFTY2 LEPR LGALS1 LGALS3 LGALS4 LGALS7 LGALS8 LGMN LHB LIF LIFR LILRA5 LILRB1 LILRB2 LILRB4 LILRB5 LPO LRIG1 LRP1 LRP11 LRPAP1 LRRN1 LSM1 LTA LTA4H LY9 LYN LYPD1 LYPD3 MAD1L1 MANF MANSC1 MAP2K6 MAPK9 MAPT MARCO MASP1 MATN2 MATN3 MAX MB MDGA1 MDK MEGF10 MEPE MET METAP1 MFAP5 MFGE8 MIA MIF MILR1 MLN MMP10 MMP12 MMP13 MMP3 MMP8 MMP9 MPO MSMB MSR1 MSTN MUC16 MVK MYOC NAAA NADK NAMPT NBL1 NCAM1 NCAM2 NCAN NCK2 NCR1 NDRG1 NECTIN2 NECTIN4 NEFL NELL1 NELL2 NFASC NFATC1 NGF NID1 NID2 NMNAT1 NOTCH1 NOTCH3 NPDC1 NPM1 NPPB NPTN NPTX1 NPTXR NRCAM NRP1 NRP2 NSFL1C NT5C3A NT5E NTF3 NTF4 NTRK2 NTRK3 NUDC NUDT2 NXPH1 OGN OMD OMG OPTC OSCAR OSM OSMR OXT P4HB PAEP PAK4 PAM PAPPA PARK7 PARP1 PCOLCE PCSK9 PDCD1 PDCD1LG2 PDCD5 PDCD6 PDGFC PDGFRA PDGFRB PEAR1 PEBP1 PECAM1 PFDN2 PGF PGLYRP1 PI3 PIGR PILRA PKLR PLA2G10 PLA2G2A PLA2G7 PLAU PLAUR PLIN3 PLTP PLXDC1 PLXNA4 PLXNB2 PLXNB3 PMVK PNLIPRP2 PODXL2 PPCDC PPIB PPM1A PPME1 PPP1R2 PPP3R1 PPY PQBP1 PRCP PRDX1 PRDX3 PRDX5 PRDX6 PRKCQ PRL PROC PROK1 PRSS2 PRSS27 PRSS8 PRTN3 PSIP1 PSMA1 PSMD9 PSME1 PSME2 PSMG3 PSPN PTGDS PTH1R PTK7 PTN PTPN6 PTPRS PTX3 PVR QDPR QPCT RAB6B RABEPK RAD23B RARRES1 RARRES2 RASA1 RBKS RBP5 REG1A REG1B REG3A REG4 RELT RET RETN RGMA RGMB RHOC RIGI RNASET2 RNF41 ROBO1 ROBO2 ROR1 RRM2 RRM2B RSPO1 RSPO3 RTN4R RUVBL1 S100A11 S100A12 S100A16 S100A4 S100P SCARA5 SCARB2 SCARF1 SCARF2 SCG3 SCGN SELE SELP SELPLG SEMA4C SEMA4D SEMA7A SERPINA11 SERPINA12 SERPINA9 SERPINB1 SERPINB5 SERPINB8 SERPINE1 SETMAR SEZ6L SEZ6L2 SF3B4 SFRP1 SFTPD SH2D1A SHMT1 SIAE SIGLEC15 SIGLEC5 SIGLEC6 SIGLEC7 SIGLEC9 SIRPA SIRPB1 SIRT2 SIRT5 SLAMF1 SLAMF6 SLAMF7 SLAMF8 SLIT2 SLITRK6 SMAD1 SMOC1 SMOC2 SMPD1 SMPDL3A SNAP29 SOD1 SOD2 SORD SORT1 SOST SPARC SPARCL1 SPINK1 SPINK4 SPINK6 SPINT1 SPINT2 SPOCK1 SPON1 SPP1 SRC SRP14 SSB ST3GAL1 ST6GAL1 STAMBP STAT5B STC1 STC2 STIP1 STK24 STX6 STX8 SUGT1 SULT2A1 SUMF2 SUSD1 TACSTD2 TAFA5 TANK TARBP2 TBC1D5 TCL1A TCL1B TCN2 TFF3 TFPI TFPI2 TFRC TGFB1 TGFBI TGFBR2 TGFBR3 THBS2 THBS4 THPO TIE1 TIGAR TIMD4 TIMP3 TIMP4 TINAGL1 TLR3 TMPRSS15 TMPRSS5 TNC TNF TNFAIP8 TNFRSF10A TNFRSF10B TNFRSF11B TNFRSF12A TNFRSF13B TNFRSF13C TNFRSF14 TNFRSF19 TNFRSF1A TNFRSF1B TNFRSF21 TNFRSF4 TNFRSF6B TNFRSF8 TNFRSF9 TNFSF10 TNFSF11 TNFSF12 TNFSF13B TNFSF14 TNNI3 TNR TNXB TP53 TPMT TPP1 TPT1 TREML2 TRIAP1 TSLP TST TXLNA TXNDC5 TXNRD1 TYMP TYRO3 ULBP2 USO1 USP8 UXS1 VASN VAT1 VCAM1 VCAN VEGFA VEGFC VEGFD VIM VNN2 VSIR VSTM2L VTA1 VWA1 VWC2 WARS1 WFDC2 WFIKKN1 WFIKKN2 WIF1 XCL1 XG XRCC4 YES1
